Paper: PMC12219998
Gene lists read by software from the paper's tables and supplementary files (Rummagene). Names were converted to human gene symbols, whatever the organism studied; row order is not kept.

Column: 13567_2025_1560_MOESM11_ESM.xlsx-sheet1-Table_S4_Transcriptome_Analysis_of_Mock_vs_M2_in_HEK293T_cells
Genes (1849): AARD ABCA10 ABCC2 ABCC8 ABHD11 ABTB3 ACAD11 ACADL ACADS ACBD4 ACCS ACKR4 ACOT11 ACOT12 ACOXL ACP6 ACRBP ACSL6 ACSM1 ACSS1 ACTA1 ACTC1 ACTN3 ACTN4 ACTR5 ADAM20 ADAMTS1 ADAMTS7 ADAMTSL3 ADCK5 ADCY10 ADCYAP1R1 ADGRD1 ADHFE1 ADIPOQ ADM5 AGBL2 AGBL3 AGMAT AGPAT2 AGTR1 AGTRAP AIFM3 AJM1 AKAP19 AKAP3 AKIRIN2 AKR7A2 AKR7A3 AKT3 ALB ALDH1A3 ALDH4A1 ALDH8A1 ALKAL1 ALKBH4 ALKBH6 ALKBH7 ALLC ALOX15 ALPK3 ALS2CL ALX4 AMACR AMDHD2 AMIGO1 AMOTL2 AMPD1 ANKAR ANKDD1B ANKEF1 ANKK1 ANKRD1 ANKRD35 ANKRD45 ANPEP ANTKMT ANXA2R AOC2 AOC3 APC2 APCDD1 APH1B APLN APLNR APOA1 APOBEC3B APOBEC3C APOBEC3F APOE APOL2 AQP10 AQP11 AQP3 AR ARC ARHGAP18 ARHGAP31 ARHGAP4 ARHGEF16 ARHGEF17 ARHGEF26 ARHGEF28 ARHGEF33 ARHGEF4 ARHGEF40 ARID3C ARL2 ARL9 ARMCX2 ARMH4 ARRDC1 ARSA ARSG ART5 ARTN ASB10 ASCL4 ASGR1 ASIC1 ASL ASMTL ASPN ASXL3 ATF3 ATG16L2 ATOH1 ATOX1 ATP10D ATP2A1 ATP2A3 ATP5F1D ATP5MC1 ATP5ME ATP6V0E2 ATP8B1 AURKC AVIL B3GAT2 B3GNT7 B9D1 BAAT BACH2 BAG3 BAIAP2L2 BCHE BCKDK BCL7C BCO2 BECN2 BEGAIN BEST1 BEST2 BET1L BHLHE40 BICDL2 BMF BMP2 BMP4 BOLA1 BOLA3 BORCS6 BPHL BRD2 BRD3OS BSCL2 BTG3 BTK BTN1A1 BTN3A2 BTNL9 C11orf96 C14orf132 C17orf107 C19orf18 C19orf25 C19orf38 C19orf81 C1GALT1C1L C1QL1 C1QTNF4 C1R C1S C1orf115 C1orf116 C1orf167 C1orf53 C1orf74 C20orf202 C20orf96 C21orf58 C2CD4C C2orf15 C2orf66 C2orf72 C3 C3orf18 C3orf22 C3orf80 C5AR1 C7orf25 C8orf58 C8orf82 C8orf89 C9orf152 CA11 CABLES2 CABP4 CACNA2D4 CACNB2 CACNB3 CACNG8 CAGE1 CALCRL CAPG CARD19 CARD9 CARMIL3 CARS1 CASS4 CATSPERD CATSPERT CBLN1 CBLN3 CBR1 CBR3 CBX7 CCDC110 CCDC13 CCDC136 CCDC154 CCDC17 CCDC170 CCDC177 CCDC24 CCDC30 CCDC62 CCDC69 CCDC71 CCDC73 CCDC78 CCDC8 CCDC80 CCDC81 CCDC85B CCDC89 CCDC9B CCHCR1 CCN1 CCN2 CCNO CCNP CCR6 CCS CD14 CD160 CD200R1 CD38 CD40 CD83 CD9 CDA CDC25A CDH1 CDH10 CDH7 CDHR3 CDHR4 CDK18 CDK5 CDK5R1 CDKL3 CDKL4 CDKN1A CDON CDPF1 CEACAM16 CEL CEMIP CENPI CERCAM CERS3 CERS4 CES3 CETP CFAP251 CFAP43 CFAP53 CFAP65 CFAP95 CFHR3 CFP CGA CHAC1 CHADL CHCHD5 CHD2 CHDH CHLSN CHMP6 CHRDL1 CHRFAM7A CHRM4 CHRNA10 CHRNB1 CHRNE CHST2 CIB2 CITED4 CLBA1 CLCN1 CLDN7 CLDN9 CLEC11A CLEC18A CLEC18B CLEC3B CLEC4A CLIP2 CLK1 CLMB CLPSL2 CMBL CMC4 CMKLR1 CMYA5 CNPY4 CNR2 CNTN1 CNTNAP1 COA3 COL12A1 COL17A1 COL20A1 COL26A1 COL5A1 COL6A1 COL7A1 COL9A2 COL9A3 COLEC11 COQ4 CORIN CORO6 CPLX3 CPLX4 CPM CPNE5 CPNE7 CPNE9 CPO CPPED1 CPT1B CPTP CRABP2 CREB5 CREBRF CREG2 CRISPLD1 CRISPLD2 CRK CROT CRYGD CRYM CSNK1G1 CSPG4 CSRNP1 CSRNP3 CT45A1 CTH CTNNBIP1 CTSH CTSK CTSS CTSZ CUBN CXCR1 CXCR4 CYB561D2 CYB5A CYBA CYBC1 CYP26A1 CYP27A1 CYP2C18 CYP2C19 CYP2C9 CYP2J2 CYP39A1 CYP3A4 CYP4F22 D2HGDH DAAM2 DBNDD2 DBNL DBP DCAF4L1 DCDC2B DCDC2C DCHS1 DCP1A DCPS DDIT3 DDIT4L DDN DDT DEF6 DEPTOR DGAT2 DGCR6L DGKI DGKQ DGLUCY DHH DHODH DHRS12 DHRS3 DHRS4 DIO3 DIXDC1 DKK3 DKK4 DLG2 DLG4 DLGAP3 DLX4 DLX5 DMAC1 DMBX1 DNAAF19 DNAH10 DNAH11 DNAH12 DNAH17 DNAI2 DNAI4 DNAJA3 DNAJB13 DNAJB9 DNASE1L1 DNPH1 DPEP1 DPF1 DPM3 DPYSL4 DQX1 DRC1 DRC11L DRC12 DRICH1 DTD2 DUSP1 DUSP10 DUSP18 DUSP23 DUSP4 DUSP5 DUSP8 DUSP9 DYNC2I2 DYSF E2F2 E2F3 ECEL1 ECI2 ECM1 ECT2L EDA EDARADD EDN1 EEF2KMT EEPD1 EFCAB12 EFCAB5 EFCAB8 EFHD2 EFNA1 EFNA2 EFNA3 EFNA4 EFNB3 EGFL7 EGFLAM EGR1 EGR2 EGR3 EHBP1L1 EHD3 ELAC1 ELAPOR1 ELAVL3 ELF3 ELFN1 ELOVL3 ELP6 EMID1 EMILIN3 ENG ENHO ENPP5 ENTPD3 ENTPD5 EPB41L1 EPGN EPHA2 EPHA7 EPHX2 EPOR EPS8L2 EPSTI1 ERAP2 ERBB3 EREG ERG28 ERICH4 ERLIN2 ERRFI1 ESAM ESPNL ESR1 ESRRB ESRRG ETFB ETV1 ETV3 ETV4 ETV5 EVA1B EVA1C EVPL F12 F13B FAAP100 FAAP24 FABP12 FAM110A FAM114A1 FAM124A FAM13C FAM156A FAM163B FAM167B FAM180B FAM181B FAM184B FAM194C FAM217B FAM43B FAM53A FAM78A FAT4 FBLN5 FBXL8 FBXO27 FBXO41 FBXO44 FBXW10B FCGR2A FCHO1 FDFT1 FDXACB1 FER1L6 FERMT1 FERMT3 FES FEZ1 FGD3 FGD5 FGF17 FGF18 FGF8 FGFBP1 FGGY FHDC1 FHIP2B FILIP1L FITM2 FKBP7 FLACC1 FLRT3 FLVCR2 FLYWCH2 FMO4 FNDC10 FNDC5 FNDC7 FOS FOSB FOSL1 FOSL2 FOXD2 FOXE1 FOXE3 FOXN4 FOXQ1 FPGT FRAT1 FRMD3 FRMD4A FRMD8 FRS3 FRY FRZB FSCN1 FSCN3 FUOM FUT1 FUT3 FUT6 FXYD6 FZD1 FZD4 GAB2 GABRD GABRR2 GADD45A GADD45B GAL3ST1 GALK1 GALNT12 GALNT18 GALNT8 GAMT GARIN1A GARIN1B GARIN4 GAS2L1 GAS6 GASK1A GATA2 GATD3 GBA1 GCHFR GCM1 GCNA GCNT1 GCNT2 GCSH GDAP1L1 GDF10 GDF7 GDF9 GDPGP1 GEM GFRA1 GFRA3 GGT1 GHDC GINS4 GJA5 GJB2 GLI2 GLIPR1 GLIS3 GLMP GLYATL3 GM2A GMPR GNAT1 GNG11 GNG2 GNG7 GNPTAB GNPTG GNRH2 GOLGA6A GOLGA6B GOLGA6C GOLGA7B GOLT1A GPBAR1 GPC1 GPC2 GPD1 GPER1 GPM6A GPR12 GPR153 GPR160 GPR176 GPR27 GPR3 GPR35 GPR50 GPR83 GPRASP2 GPRC5B GRAMD1C GRB7 GRK7 GRM2 GSTK1 GSTM2 GSTO2 GUCA1B GYG2 GYS2 H1-4 H2AC17 H2BC15 H2BC17 H2BC18 H2BC21 H2BC26 H2BC5 H3C2 H4C5 H4C8 HAO2 HBEGF HBP1 HBQ1 HCLS1 HDC HDDC3 HDHD3 HERPUD1 HEXD HGD HGFAC HHATL HHIPL2 HILPDA HK3 HLA-DQB1 HLA-DRB1 HLX HMCN2 HMX1 HOMER3 HOPX HORMAD2 HOXA13 HOXB13 HOXC5 HOXD4 HP HPCAL4 HPGD HPS6 HPX HRH4 HRK HSD17B3 HSPA1B HSPA6 HSPB1 HSPB8 HTRA1 HTRA3 HVCN1 ID1 IDH1 IDH2 IDI2 IER2 IFI44L IFIH1 IFIT1 IFIT2 IFNA5 IFRD1 IFT70A IGFBP3 IGFBP5 IGLL1 IGSF1 IGSF9B IKBKE IKZF4 IL16 IL17F IL17RB IL17RD IL17RE IL18R1 IL1R2 IL20RB IL27RA IL34 IL5RA IMPA2 IMPG2 INHBA INHBE INSC INSIG1 INSM2 IPCEF1 IQCF1 IQCN IQSEC2 IQUB IRAG1 IRAK1BP1 IRAK2 IRF4 IRS2 IRS4 ISCA2 ISG20 ISL1 ITGA10 ITGA2 ITGAM ITGB1BP2 ITGB8 ITIH1 ITIH3 ITPKA ITPKB JAKMIP2 JAM2 JCAD JMJD4 JMJD7 JOSD2 JRK JUN JUNB KANTR KBTBD7 KCNA6 KCND1 KCNG1 KCNJ12 KCNJ14 KCNJ3 KCNJ9 KCNMB4 KCNQ2 KCTD19 KCTD4 KDELR3 KDM6B KDM8 KHK KIAA0825 KIAA1549L KIAA1614 KIF21B KIF3C KISS1 KIT KLF10 KLF4 KLHL11 KLHL14 KLHL15 KLHL24 KLHL30 KLHL33 KLHL41 KLKB1 KLRC1 KRABD2 KRT222 KRTAP19-1 KRTAP19-5 L1CAM LAT2 LBH LCT LDAF1 LDHAL6A LDHAL6B LDHD LDLRAP1 LDOC1 LEFTY1 LEFTY2 LGALS3BP LGI2 LHX2 LHX3 LHX9 LMAN1L LMOD1 LMTK3 LOC102724023 LOC107985108 LOC107987020 LOC107987025 LOC107987269 LOC400499 LOC730098 LONRF3 LOXL1 LPAR5 LPCAT1 LPIN3 LRCOL1 LRFN1 LRFN3 LRFN5 LRIT3 LRP2BP LRP3 LRRC20 LRRC3 LRRC39 LRRC43 LRRC45 LRRC4B LRRC63 LRRC66 LRRC74B LRRC75B LRRC9 LRRIQ3 LRRTM2 LRRTM4 LRTM3 LSMEM1 LTBP2 LURAP1L LXN LYG2 LYPD6 LYPD6B LYRM9 LYSMD4 LZTS1 LZTS2 MAB21L1 MAFA MAFB MAFF MAFG MAMSTR MAP1A MAP1LC3C MAP2K6 MAP3K8 MAPK11 MAPK13 MAPK4 MAPT MARCHF2 MARCHF9 MARVELD1 MARVELD3 MASP2 MATK MBNL2 MBOAT1 MCF2 MCF2L MCRIP2 MDGA1 MEAK7 MED16 MED26 MEIOC MELTF MEOX1 MEP1B MESP1 MESP2 METTL26 MEX3C MFSD2A MGAM MGAT3 MIA MICAL2 MICOS13 MIEN1 MIMS2 MLNR MLST8 MLYCD MMAB MME MMP10 MMP14 MMP25 MOB3C MOBP MOCS1 MOSPD3 MPND MPP2 MPP4 MPPED1 MPPED2 MPV17L2 MPZL2 MRAP2 MRC1 MRI1 MRO MRPL12 MRPL41 MRPL55 MRPS12 MSH4 MSRB1 MSRB2 MST1 MT-ND1 MT2A MTF1 MTFP1 MTLN MTMR11 MTTP MUC13 MVB12A MVD MVK MVP MXD1 MXD3 MXRA8 MYBPHL MYCBPAP MYH15 MYLK MYO15B MYO18B MYO1A MYO1G MYOM1 MYRF MYRFL MZT2B N4BP2L1 NAALAD2 NAGLU NAP1L5 NAT2 NCALD NCAN NCF1 NDRG1 NDUFAF3 NDUFAF8 NDUFB2 NEB NEFM NEIL1 NELL1 NENF NES NEURL1B NEURL2 NFATC2 NFE2 NFE2L3 NFIL3 NFKBIA NFKBIB NFKBID NFKBIE NFKBIL1 NGEF NHLH1 NHS NHSL1 NHSL2 NICN1 NICOL1 NINJ1 NIPSNAP3A NIPSNAP3B NKX2-8 NKX3-2 NLGN3 NLRP14 NLRP3 NLRX1 NME3 NME4 NMNAT3 NMRAL1 NMUR1 NOS2 NPC1L1 NPFF NPIPB6 NPIPB8 NPIPB9 NPPC NPR3 NQO2 NR4A1 NR4A2 NR4A3 NR5A1 NR5A2 NREP NRG2 NRG4 NRXN2 NSG1 NSG2 NT5C1A NTHL1 NTN3 NTRK1 NTRK2 NTRK3 NUDT12 NUDT14 NUDT17 NUDT18 NUDT3 NUDT7 NUDT8 NUP210L NUTM1 NWD1 NXF1 NXN NXPE2 NYNRIN OCEL1 OCLN ODAD2 ODAD3 OGDHL OGFOD2 OLFM1 OLIG1 OLIG2 OOSP1 OPN5 OR2AG2 OR2B6 OSBPL5 OSER1 OSGIN1 OSTN OTOG OTOL1 OTOR OTUD1 OTUD7B OTX1 OVCA2 OVCH1 OVGP1 OXLD1 OXTR P2RX5 P2RX7 P2RY11 P3H4 PACSIN1 PADI2 PAFAH1B3 PAGE2B PAGR1 PALM PALMD PAPPA2 PAQR4 PAQR5 PARD6B PARP12 PARP3 PARP9 PAXX PCDH18 PCYOX1L PCYT2 PDE1A PDE6G PDE8B PDF PDGFA PDGFRL PDK2 PDK4 PDLIM2 PDLIM4 PDZD2 PDZD4 PDZD7 PDZK1 PEAR1 PECAM1 PECR PER2 PERM1 PEX10 PEX11B PEX16 PFKL PFKP PGAP2 PGAP3 PGGHG PGP PHEX PHF24 PHKG1 PHLDA1 PHLDA3 PHOSPHO1 PIERCE1 PIF1 PIGR PIK3C2B PIK3R5 PILRA PIP5K1B PIP5KL1 PIWIL2 PKHD1 PKHD1L1 PKIG PLA2G12B PLA2G4C PLA2G7 PLAAT3 PLAC8L1 PLCB2 PLCD4 PLCL1 PLD1 PLEK PLEKHA2 PLEKHA6 PLEKHD1 PLEKHG1 PLEKHH2 PLEKHH3 PLEKHJ1 PLEKHS1 PLGLB2 PLGRKT PLLP PLPP7 PLSCR2 PLXNA4 PLXNB3 PMAIP1 PMP22 PNLDC1 PNMA8A PNPLA1 PNPLA7 POLL POLM POLR2I POPDC2 POU2F2 POU3F2 PPCS PPDPF PPEF1 PPEF2 PPFIBP2 PPIC PPM1J PPM1N PPOX PPP1R14A PPP1R15A PPP4R4 PRAG1 PRDM14 PRELID2 PRG2 PRKCQ PRNP PROM1 PROX1 PRR18 PRR5 PRR7 PRRT4 PRSS12 PRSS16 PRSS35 PRUNE1 PSD PSD2 PSMB10 PSMB3 PSMD5 PTAFR PTCH2 PTGER3 PTGS1 PTGS2 PTP4A3 PTPN18 PTPN21 PTPN22 PTPN6 PTPRB PTPRCAP PTPRH PTRH1 PXDN PYGM QDPR QPRT QRFPR QTGAL RAB33A RAB33B RAB36 RAB3A RAB3D RAB3IL1 RAB40B RAB42 RAB44 RAMP1 RAMP2 RAPGEF3 RAPSN RARA RASA4 RASD2 RASGEF1A RASGRP2 RASIP1 RASL12 RASSF4 RASSF5 RASSF7 RBAK RCAN3 REC8 REEP6 RELB RELL2 REM2 RET RETREG1 REX1BD RFPL4B RFX3 RGMA RGS14 RGS19 RHBDL1 RHEBL1 RHPN1 RIMKLA RIMS3 RIN1 RLF RLN2 RMDN1 RNASEL RNASET2 RND3 RNF144A RNF144B RNF180 RNF183 RNF215 RNF225 RNF44 RNH1 ROGDI ROMO1 ROR2 ROS1 RPL39L RPP25 RPS6KA4 RRH RRP12 RSPH10B RSPH10B2 RSPO2 RSRC2 RTL8C RUBCNL RUNX1 RUNX1T1 RXRG RYR1 S100A1 S100A14 S1PR1 S1PR5 SACK1C SACK1E SACK1G SAGE1 SAMD10 SAMD13 SAMD5 SAT1 SAXO4 SBSN SCAMP5 SCARA3 SCART1 SCML4 SCN11A SCN2B SCNN1A SCNN1D SCO2 SCRN2 SCUBE2 SDC1 SDC3 SDF2L1 SDSL SEC14L5 SELENBP1 SELENOM SELENOP SELENOV SELPLG SEMA3A SEMA3G SEMA5B SEMA6D SERINC4 SERPINC1 SERPINI2 SERTAD1 SERTM1 SESN2 SETBP1 SEZ6 SGK1 SGK2 SGPP2 SH2D2A SH2D3A SHC3 SHISA4 SHPK SIRT3 SIVA1 SKIL SLC10A5 SLC12A3 SLC13A3 SLC16A13 SLC16A14 SLC16A9 SLC17A8 SLC1A1 SLC1A4 SLC22A1 SLC22A13 SLC22A14 SLC23A3 SLC24A1 SLC24A4 SLC25A1 SLC25A10 SLC25A11 SLC25A15 SLC25A18 SLC25A25 SLC25A29 SLC25A31 SLC25A35 SLC25A45 SLC25A48 SLC25A53 SLC26A2 SLC27A1 SLC28A1 SLC29A2 SLC29A3 SLC29A4 SLC2A4 SLC2A4RG SLC2A8 SLC30A10 SLC30A3 SLC31A2 SLC33A2 SLC35D2 SLC35E2B SLC35E4 SLC38A2 SLC38A8 SLC39A12 SLC39A5 SLC3A1 SLC3A2 SLC40A1 SLC43A3 SLC44A3 SLC46A3 SLC48A1 SLC4A1 SLC5A11 SLC5A12 SLC66A3 SLC67A1 SLC68A1 SLC6A11 SLC6A12 SLC6A13 SLC6A20 SLC6A4 SLC7A9 SLC8A1 SLC8A2 SLC8B1 SLC9C2 SLCO1A2 SLCO5A1 SLITRK5 SMARCB1 SMCO2 SMIM10L2A SMIM10L2B SMIM11 SMIM29 SMUG1 SNAI1 SNAP91 SNCB SNED1 SNN SNORC SNPH SNRNP25 SNTA1 SNTB1 SNX17 SNX21 SNX22 SNX31 SNX33 SORBS2 SORL1 SOSTDC1 SOWAHD SOX30 SP8 SPACA9 SPAG6 SPARC SPC24 SPDYA SPDYC SPDYE21 SPEG SPI1 SPINT2 SPMIP10 SPMIP6 SPMIP8 SPOCK1 SPRED1 SPRED2 SPRED3 SPRY2 SPRY4 SPRYD4 SPSB2 SPTBN5 SPTSSB SQOR SRD5A2 SRR SRRM5 SSC5D SSH3 SSUH2 ST3GAL5 ST6GALNAC4 ST8SIA5 STAB1 STAC2 STARD5 STAT2 STBD1 STC2 STEAP1 STEAP2 STING1 STK32C STMN3 STMN4 STN1 STPG3 STUM STX3 STXBP6 SULT1A1 SULT1C4 SULT2A1 SUSD2 SWSAP1 SYBU SYCE2 SYDE1 SYNC SYNE3 SYNGR1 SYNM SYNPO SYT11 SYT16 SYT2 SYTL4 TAC3 TAF7L TAGLN TAT TBC1D8 TBX15 TBX6 TBXAS1 TCAP TCF19 TCF7 TCIM TCTA TECRL TECTA TEDC1 TEDC2 TEK TENT5C TERT TEX15 TEX29 TF TFAP2E TFCP2L1 TG TGFA TGFB1I1 TGFB2 THAP2 THAP7 THBS1 THEM6 TIAM2 TICAM1 TINCR TIPE1 TKTL1 TLCD1 TLL2 TLR9 TMED6 TMEM119 TMEM121 TMEM134 TMEM141 TMEM143 TMEM14A TMEM150C TMEM160 TMEM171 TMEM177 TMEM187 TMEM203 TMEM217 TMEM218 TMEM219 TMEM236 TMEM250 TMEM255A TMEM256 TMEM266 TMEM37 TMEM42 TMEM53 TMEM74 TMEM74B TMEM81 TMEM92 TMPRSS9 TMSB15A TMT1A TMT1B TNFAIP2 TNFRSF12A TNFRSF19 TNFRSF25 TNFSF11 TNFSF13B TNN TNNC2 TNNI3 TNNT1 TNS1 TNS3 TOGARAM2 TOR2A TP53AIP1 TP53I11 TPCN2 TPD52L1 TPPP TPRG1L TPTE2 TRABD2A TRAF5 TRAM1L1 TRAPPC4 TRAPPC5 TRERF1 TRIB1 TRIM17 TRIM45 TRIM6 TRIM72 TRMT9B TRPA1 TRPC5OS TRPT1 TRPV4 TSKU TSPAN17 TSPAN18 TSPOAP1 TSR3 TSSK3 TSSK4 TTC36 TTC6 TTC9 TTPA TTYH2 TUBB1 TUBB4A TYSND1 TYW1B TZMP1 UAP1L1 UBA7 UBALD2 UBAP1L UBE2D4 UBE2L6 UBL4A UCP2 UCP3 UGT3A2 ULBP3 UNC93B1 UNKL UPK1B UQCC2 UROS USH1C USH1G USP51 UTS2 VASH2 VAX2 VCAN VGF VHLL VIL1 VILL VMAC VSTM2L VSTM4 VSX2 VWA1 VWA3A VWCE VWDE VXN WDR17 WDR18 WDR49 WDR54 WDR86 WDR88 WDR91 WDR93 WDR97 WFDC2 WFIKKN2 WFS1 WNK4 WNT10B WNT5A WNT8B WNT9A XBP1 XKR9 XYLT2 YIF1B YPEL1 YPEL5 ZBED6 ZBTB2 ZBTB20 ZBTB21 ZBTB3 ZBTB43 ZBTB45 ZBTB8B ZC3H11D ZC3H12D ZCCHC12 ZCCHC24 ZDHHC12 ZDHHC24 ZEB2 ZFP2 ZFP36 ZFP36L2 ZFP41 ZNF114 ZNF143 ZNF18 ZNF248 ZNF25 ZNF256 ZNF34 ZNF367 ZNF385B ZNF385C ZNF418 ZNF439 ZNF443 ZNF460 ZNF461 ZNF467 ZNF488 ZNF493 ZNF510 ZNF517 ZNF528 ZNF596 ZNF654 ZNF721 ZNF774 ZNF775 ZNF784 ZNF786 ZNF792 ZNF804A ZNF808 ZNF837 ZNF850 ZNF853 ZNF92 ZSCAN10 ZSCAN23 ZSWIM4
